Paper: PMC5173029
Source: Rummagene, which extracts columns of genes from supplementary tables. Genes are given as human symbols even where the study used another organism, and not in the table's order.

Column: pone.0168436.s001.docx-0-Gene
Caption: (Life Technologies, AB & Invitrogen, California, USA). The designed primer sequences are shown in **S1 Table**  Primers for real-time PCR.(DOCX)  Click here for additional data file
Genes (8): BCL2, CCR10, DRD1, DUSP1, FAS, ITPR1, JAK2, SMPD1
